Gene lists read by software from the paper's tables and supplementary files (Rummagene). Names were converted to human gene symbols, whatever the organism studied; row order is not kept.

Genes (17): BCL2 AURKA AKT2 ARID1B AKT1 ATM BRCA1 ABL1 BRAF AKT3 ALK APC ARID1A ARID2 AURKB ATRX TERT
Column: oncotarget-08-45943-s002.xlsx-SupplTable1-Supplementary_Table_1_CancerSCAN_v1_1
Caption: In this study, we analyzed 72 cases of pediatric neuroblastoma with CancerSCAN™ (**Supplementary Table 1**)

Genes (17): CDH1 CDK4 ERBB3 CDKN2A FBXW7 CTNNB1 ERBB4 EPHB4 EZH2 DDR2 EGFR FGFR1 ERBB2 BRCA2 CSF1R CDK6 EWSR1
Column: oncotarget-08-45943-s002.xlsx-SupplTable1-Unnamed_1
Caption: In this study, we analyzed 72 cases of pediatric neuroblastoma with CancerSCAN™ (**Supplementary Table 1**)

Genes (17): GNA11 HRAS FGFR2 FGFR3 JAK3 IDH1 JAK2 ITK IDH2 HNF1A FLT3 KDR ROS1 JAK1 GNAS GNAQ IGF1R
Column: oncotarget-08-45943-s002.xlsx-SupplTable1-Unnamed_2
Caption: In this study, we analyzed 72 cases of pediatric neuroblastoma with CancerSCAN™ (**Supplementary Table 1**)

Genes (17): PIK3R1 PDGFRA MTOR NF1 RET NPM1 PDGFRB KRAS PIK3CA NRAS NTRK1 MET MLH1 KIT MDM2 NOTCH1 MPL
Column: oncotarget-08-45943-s002.xlsx-SupplTable1-Unnamed_3
Caption: In this study, we analyzed 72 cases of pediatric neuroblastoma with CancerSCAN™ (**Supplementary Table 1**)

Genes (17): SYK PTCH2 PTCH1 RB1 RET VHL SRC STK11 SMARCB1 TOP1 PTEN TMPRSS2 SMAD4 SMO ROS1 TP53 PTPN11
Column: oncotarget-08-45943-s002.xlsx-SupplTable1-Unnamed_4
Caption: In this study, we analyzed 72 cases of pediatric neuroblastoma with CancerSCAN™ (**Supplementary Table 1**)

Genes (56): MTOR ABL1 IDH2 TERT NOTCH1 AKT1 RB1 ARID1A SMO FGFR3 AURKA AURKB EPHB4 ARID1B ERBB3 BRCA1 HRAS PTCH1 BRCA2 ARID2 ATM DDR2 NTRK1 CTNNB1 PTCH2 IGF1R PDGFRB NF1 ERBB2 PTPN11 HNF1A JAK2 RET ALK ERBB4 ROS1 MET MPL BCR KIT JAK3 GNAQ CDH1 FGFR1 EZH2 CSF1R EGFR TMPRSS2 BRAF PDGFRA EWSR1 TP53 ATRX JAK1 APC TOP1
Column: oncotarget-08-45943-s002.xlsx-SupplTable2-Supplementary_Table_2_SNV_Indel
Caption: In this study, we analyzed 72 cases of pediatric neuroblastoma with CancerSCAN™ (**Supplementary Table 1**)

Genes (7): ERBB2 ATM MET STK11 HRAS ALK BRCA1
Column: oncotarget-08-45943-s002.xlsx-SupplTable3-Unnamed_1
Caption: In this study, we analyzed 72 cases of pediatric neuroblastoma with CancerSCAN™ (**Supplementary Table 1**)

Paper: PMC5542239
